Paper: PMC12155527
Gene lists read by software from the paper's tables and supplementary files (Rummagene). Names were converted to human gene symbols, whatever the organism studied; row order is not kept.

Column: diagnostics-15-01420.nxml-Table_1-Group_I
Genes (9): PAX9, PAX1, PAX8, PAX2, PAX5, PAX7, PAX3, PAX6, PAX4
